Paper: PMC8393454 (part 3 of 3)
Gene lists read by software from the paper's tables and supplementary files (Rummagene). Names were converted to human gene symbols, whatever the organism studied; row order is not kept.

Column: 12985_2021_1643_MOESM5_ESM.xlsx-ATLL-Unnamed_0
Caption: ACs and ATLL (DEGs_AA) as well as ACs and HAM/TSP (DEGs_HA) considering adj.p.val < 0.0**5**  Additional file 5. The list of DEGs, common between DEGs and DiffCoEx_AA, and specific genes for ATLL
Genes (606): A4GALT, AAK1, ABCA9, ABCB8, ABHD11, ABI2, ABTB3, ACADSB, ACAP3, ACBD7, ACTBL2, ACVR2B, ADAD2, ADAMTS10, ADAMTS7, AGAP2, AGBL2, AIMP1, AKAP9, ALOX15B, AMBRA1, AMN, AMPD2, ANKRD42, ANKRD45, ANKS6, ANP32D, ANP32E, APBB1, APOE, AQP3, AQP5, AREG, ARFIP2, ARHGEF15, ARL8A, ARTN, ATP10A, ATP11A, ATP13A3, ATP1A4, ATP8A1, ATRX, ATXN7, AXL, B3GNT7, BACH1, BAGE4, BAHD1, BBC3, BBS5, BCAS2, BDH1, BHLHE23, BLTP3A, BZW1, C11orf42, C12orf42, C16orf54, C1D, C1R, C20orf141, C20orf144, C2orf81, CALY, CAMK2D, CARD14, CASKIN1, CASP8AP2, CAVIN1, CCDC142, CCDC159, CCDC57, CCDC82, CCDC85B, CCDC9, CCDC93, CCHCR1, CCIN, CCL24, CCL4, CCNJ, CDC27, CDC42EP5, CDCP2, CDH22, CDH24, CDK5R2, CDX1, CFAP107, CFAP298, CHAT, CHID1, CHST11, CHST6, CIMAP1D, CLPS, CLU, CNP, COMP, COX6B2, CPNE7, CPSF7, CREB3L1, CREM, CSNK1A1L, CSRP2, CSTF1, CT47A11, CTRB2, CYGB, CYP2B6, CYP2W1, CYP4F8, DAB1, DCST2, DDHD1, DDI2, DDX3Y, DERL3, DGKZ, DHODH, DLG1, DLG3, DMPK, DNAJC2, DNM1, DNTTIP2, DOK1, DRP2, DTYMK, DUSP15, DUSP4, DVL1, ECRG4, EDARADD, EGFL8, EIF3C, EMILIN1, EMILIN3, EMX1, EN2, EPS8L2, ERI1, ERMN, ESF1, ETAA1, EVPL, EVX1, EYA3, FAABTP, FADS2, FAIM, FAM131C, FAM181A, FANCM, FANK1, FBXL4, FBXO10, FBXO25, FDXR, FGFR1, FGFR4, FMR1, FOLR1, FOXB1, FOXE3, FOXP3, FPGS, FRMD8, FSCN2, FTHL17, FYRD1, GADD45GIP1, GALNT7, GALR3, GAN, GCSH, GDAP1, GEMIN7, GET3, GGN, GHSR, GIMAP6, GIPR, GJD4, GNPNAT1, GOLGA6L9, GPIHBP1, GPR135, GPR150, GPR155, GPR171, GPRASP1, GPSM1, H1-3, H1-4, H1-7, H2AC12, H2AC14, H2AC15, H2AC21, H2AC4, H2AC7, H2BC13, H2BC17, H2BC3, H3-4, H3C12, H3C2, H3C3, H3C8, H4C1, H4C11, H4C13, H4C16, H4C2, H4C4, H4C5, H4C6, H4C9, HAMP, HAPLN2, HAUS6, HCN2, HEXA, HGSNAT, HHAT, HIF3A, HIPK1, HMHB1, HMOX2, HNRNPA1L2, HNRNPCL1, HOXA10, HOXA9, HPS4, HR, HTATSF1, HYAL4, IAPP, ID1, IFI27L1, IFT80, IGSF9, IL17RE, ILDR1, IMPACT, INSYN1, INVS, ISLR, ITGA9, ITGB1BP2, JAK3, KANK1, KCNK15, KCNQ2, KIF3A, KIRREL2, KLF16, KLF17, KLF7, KLHDC1, KLHDC7B, KLHL17, KRT15, KRT7, KRT81, KRTAP1-3, KRTAP10-10, KRTAP12-2, KRTAP4-11, LANCL3, LATS1, LBX1, LCE1A, LCE1D, LCE1E, LDHAL6A, LENG9, LGR6, LHX3, LIMD1, LIMK1, LLGL2, LONRF3, LRCH1, LRP2, LRRC27, LRRC37A2, LRRC37A3, LRRC59, LRRN2, LTK, LYNX1, MAB21L2, MACF1, MAFK, MAG, MAGEA6, MANEAL, MAP3K10, MAP4, MATCAP1, MDK, MECR, MED13, MED31, MEGF8, METTL2B, METTL8, MEX3D, MFN1, MLLT1, MLLT3, MLXIP, MMP17, MORC4, MOS, MPG, MRC2, MT1B, MT1M, MT3, MTMR1, MTMR8, MUC4, MYEF2, MYH14, MYO1C, NACA2, NBEAL1, NBPF15, NDUFA5, NDUFB1, NDUFB4, NDUFS6, NEGR1, NEK9, NEUROG3, NF2, NFATC2, NKAPL, NKX1-2, NKX2-3, NKX2-5, NLRC3, NME2, NOL9, NOM1, NPB, NPFF, NR4A2, NR4A3, NSD2, NUDT4, NXF3, NYX, OCM2, ODR4, OLA1, OPN1MW, OR10H2, OR11A1, OR2H1, OR5H1, OR5L2, OR7E24, OSR2, OTOF, OTOS, OVCA2, PACC1, PACRG, PAX4, PC, PCDHB13, PCDHGA7, PCYT1A, PDIA3, PDLIM2, PEBP4, PER1, PFDN2, PGPEP1, PHF6, PHF8, PHLDB3, PHOSPHO2, PHRF1, PIKFYVE, PITX3, PKMYT1, PLAAT5, PLAU, PLEKHG5, PLK2, PLK3, PNMA5, POFUT4, POLI, POLK, POM121L12, POT1, POU3F1, PPIL2, PPIL4, PPP4R2, PRAP1, PRKACB, PRKAG3, PRLHR, PSD, PSKH1, PSMF1, PSPN, PTP4A2, PYDC1, RAB36, RAB39B, RABEP2, RAD50, RASA4, RASSF6, RBM8A, RC3H1, RCOR1, RECQL4, RELT, RGPD5, RGPD6, RGS16, RGS4, RHEBL1, RHOH, RLIM, RNF139, RNF6, RORB, RPL10, RPL36A, RPP14, RPP30, RPRD1B, RPTOR, RTBDN, S100A13, S100A5, S1PR2, SCAI, SCARF2, SCGB3A1, SCGB3A2, SCN2A, SEMA3B, SEMA3G, SEMA5A, SENP3, SERF1A, SETD6, SFN, SH3BP5, SHISA4, SIGLEC15, SIRT3, SLC12A7, SLC18A3, SLC22A14, SLC25A30, SLC25A32, SLC25A33, SLC26A11, SLC35E4, SLC35F3, SLC39A4, SLC43A1, SLC66A1, SLC9A5, SMCR8, SMN1, SMPD4, SNAI1, SNAPC3, SNCB, SNED1, SNRPE, SNX18, SORBS3, SPINK7, SPRR1A, SPRR2E, SPSB4, SSTR3, ST7L, STPG4, SUSD4, SYNC, SYNGR2, SYNGR4, TAAR2, TAAR5, TAF3, TAOK3, TAS2R31, TAS2R45, TBX21, TBXA2R, TCAP, TCEAL6, TCF7, TCOF1, TEAD1, TEP1, TGFB1, THAP4, TIMM13, TIMM50, TINAGL1, TLN2, TMEM121, TMEM151A, TMEM95, TMIGD2, TMPRSS6, TNFRSF10D, TNK1, TNKS2, TOGARAM2, TOMM20L, TPPP, TPSG1, TRAF4, TRERF1, TRIM34, TRIM54, TRIM66, TRPM5, TSC2, TTBK2, TTC21B, TTN, TTYH1, TUBGCP3, TXN2, UBE2D1, UBE2NL, UBE2S, UBE2V1, UCP3, UMOD, UMPS, USP20, USP22, UTF1, UTP20, UTS2R, VAPB, VDAC2, VSX1, VTI1A, WDR90, WDR93, WFDC3, WNT6, XCR1, YAF2, YKT6, ZBED3, ZBTB1, ZBTB35, ZBTB37, ZC3H11A, ZC3H7B, ZC4H2, ZCCHC10, ZCCHC2, ZDBF2, ZDHHC4, ZEB1, ZFP41, ZFTA, ZNF107, ZNF121, ZNF141, ZNF157, ZNF205, ZNF257, ZNF267, ZNF429, ZNF44, ZNF445, ZNF48, ZNF575, ZNF587, ZNF607, ZNF714, ZNF765, ZNF768, ZNF771, ZNF8, ZNF808, ZNF843, ZNF85, ZNF92, ZRANB3, ZWILCH

Column: 12985_2021_1643_MOESM5_ESM.xlsx-ATLL-Unnamed_3
Caption: ACs and ATLL (DEGs_AA) as well as ACs and HAM/TSP (DEGs_HA) considering adj.p.val < 0.0**5**  Additional file 5. The list of DEGs, common between DEGs and DiffCoEx_AA, and specific genes for ATLL
Genes (126): AANAT, ACBD7, ARTN, ASB16, BCAM, BHLHE23, BMP10, BRAP, C11orf42, C2CD4A, CADM3, CCDC93, CCL24, CDC42EP5, CDK5R2, CFAP107, CLDN3, CLPS, COL27A1, COMP, CREB3L4, CREM, CRHR2, CTRB2, CYP4F2, DHH, DUSP15, DUSP19, EMILIN3, EMX1, EN2, EVX1, EXOC3L2, FAM131C, FAM47C, FGF3, FOXB1, FOXE3, FOXK2, FOXS1, FRMD1, FTHL17, FZD9, GALR3, GFRA4, GHSR, GIPR, GLTPD2, GNRH2, GPR12, GPR150, GPR153, GPR156, GPR78, GPX5, GRIK5, GRIN2D, HCN2, HCN4, HSD17B1, IFITM5, KCNC3, KLK14, KRT15, KRT85, LCE1A, LCE1D, LCE3E, LCE5A, LGI3, LHB, LTB4R2, MEX3D, MMP17, MOGAT3, MOS, MYH14, MYOD1, NDOR1, NEUROG1, NEUROG3, NKX1-2, OPN1MW, OR4D2, OR5V1, PCDHGA7, PDLIM4, PHOX2A, PPIL4, PRB4, PRLH, PRSS8, REEP2, RNF151, RRH, RTBDN, RTN4RL2, SCRT2, SLAMF9, SLC34A3, SLC5A2, SMR3A, SNAP91, SNCB, SP7, SPINK7, SPRR2E, ST8SIA2, SYNGR4, TAAR5, TACR2, TBXT, TCAP, TEAD3, THY1, TMEM114, TMEM151A, TPSG1, TSPAN10, UTF1, VWA1, WDTC1, ZNF205, ZNF365, ZNF843, ZSCAN10

Column: 12985_2021_1643_MOESM5_ESM.xlsx-ATLL-Unnamed_4
Caption: ACs and ATLL (DEGs_AA) as well as ACs and HAM/TSP (DEGs_HA) considering adj.p.val < 0.0**5**  Additional file 5. The list of DEGs, common between DEGs and DiffCoEx_AA, and specific genes for ATLL
Genes (75): AANAT, ASB16, BCAM, BMP10, BRAP, C2CD4A, CADM3, CLDN3, COL27A1, CREB3L4, CRHR2, CYP4F2, DHH, DUSP19, EXOC3L2, FAM47C, FGF3, FOXK2, FOXS1, FRMD1, FZD9, GFRA4, GLTPD2, GNRH2, GPR12, GPR153, GPR156, GPR78, GPX5, GRIK5, GRIN2D, HCN4, HSD17B1, IFITM5, KCNC3, KLK14, KRT85, LCE3E, LCE5A, LGI3, LHB, LTB4R2, MOGAT3, MYOD1, NDOR1, NEUROG1, OR4D2, OR5V1, PDLIM4, PHOX2A, PRB4, PRLH, PRSS8, REEP2, RNF151, RRH, RTN4RL2, SCRT2, SLAMF9, SLC34A3, SLC5A2, SMR3A, SNAP91, SP7, ST8SIA2, TACR2, TBXT, TEAD3, THY1, TMEM114, TSPAN10, VWA1, WDTC1, ZNF365, ZSCAN10

Column: 12985_2021_1643_MOESM5_ESM.xlsx-ATLL-Unnamed_5
Caption: ACs and ATLL (DEGs_AA) as well as ACs and HAM/TSP (DEGs_HA) considering adj.p.val < 0.0**5**  Additional file 5. The list of DEGs, common between DEGs and DiffCoEx_AA, and specific genes for ATLL
Genes (15): CREB3L4, CRHR2, FGF3, FRMD1, FZD9, GNRH2, GPR156, GRIK5, GRIN2D, HCN4, LHB, LTB4R2, PRLH, TACR2, TEAD3

Column: 12985_2021_1643_MOESM5_ESM.xlsx-HAM_TSP-Unnamed_0
Caption: ACs and ATLL (DEGs_AA) as well as ACs and HAM/TSP (DEGs_HA) considering adj.p.val < 0.0**5**  Additional file 5. The list of DEGs, common between DEGs and DiffCoEx_AA, and specific genes for ATLL
Genes (1438): A2ML1, AANAT, ABCA1, ABCC8, ABCG2, ABTB2, ABTB3, ACBD7, ACE, ACMSD, ACP3, ACSBG1, ACTBL2, ACTC1, ACTL9, ACTRT1, ACVR2B, ADAD2, ADAM11, ADAM20, ADAMTS7, ADCY1, ADCY2, ADCYAP1R1, ADH1C, ADORA3, AFG1L, AGAP2, AGBL3, AHSP, AIMP1, AKAP19, AKAP9, AKR1C1, AKR1D1, ALDH1L1, ALDH3B2, ALDOB, ALG2, ALKAL2, ALOX12, ALPL, AMBRA1, AMH, AMPD2, ANGPT1, ANKK1, ANKRD2, ANKRD23, ANKRD33B, ANKRD34A, ANKRD50, ANP32D, ANP32E, APBB1, APBB2, APC2, APLN, APLP1, APOA4, APOE, AQP12A, AQP2, AQP3, AQP5, AQP8, AREG, ARF6, ARFIP2, ARHGAP28, ARHGEF10L, ARK2C, ARL13B, ARL8A, ARMCX2, ARNT2, ARSI, ART4, ARTN, ASAP2, ASB16, ASMT, ASPHD1, ATP10A, ATP10B, ATP11A, ATP13A3, ATP1A4, ATP6V1C2, ATP8B4, ATR, ATXN7, B3GNT9, BAALC, BACH1, BAGE4, BAHD1, BAIAP2L1, BAIAP3, BBC3, BBS5, BCAM, BCAR1, BDH2, BEND2, BEND3, BEST1, BEST2, BEST4, BFSP1, BHLHE22, BHLHE23, BIRC5, BMAL2, BMP10, BPI, BRAP, BRCA2, BRD8, BRSK1, BTN1A1, BUB1B, BZW1, C11orf42, C11orf58, C12orf42, C19orf73, C1D, C1QTNF3, C1QTNF4, C1R, C1S, C1orf116, C20orf144, C21orf58, C2CD4A, C5AR1, C7, C9orf50, CA1, CA14, CA4, CACNA1A, CACNA1C, CACNA1S, CACNA2D3, CACNB1, CACNG7, CADM3, CALHM1, CALML3, CALML6, CAMK1, CAMK1G, CAMK2N2, CAMP, CARD10, CASKIN1, CASP8AP2, CATSPER2, CAVIN2, CCBE1, CCDC142, CCDC15, CCDC159, CCDC74B, CCDC82, CCDC89, CCDC93, CCHCR1, CCIN, CCK, CCL15, CCL17, CCL24, CCL4, CCL7, CCNB1, CCNE1, CCNF, CCNJ, CCNJL, CCR5, CCRL2, CD109, CD160, CD1A, CD22, CD300LF, CD72, CDC25A, CDC27, CDC37L1, CDC42EP5, CDC6, CDH22, CDH24, CDH3, CDK5R2, CDKL5, CDKN2C, CDSN, CDT1, CDX1, CEACAM3, CEACAM6, CEACAM7, CEACAM8, CELA2A, CEMP1, CENPV, CEP97, CETP, CFAP107, CFL2, CGB2, CH25H, CHAC1, CHAF1A, CHDH, CHID1, CHRNA5, CHRNB2, CHRND, CHST11, CHST15, CHST4, CIDEC, CILP2, CIT, CLC, CLDN11, CLDN23, CLDN3, CLDND2, CLEC12A, CLEC1A, CLEC1B, CLEC4C, CLEC4M, CLPS, CLU, CMBL, CMKLR2, CMTM2, CNP, CNTF, COBLL1, COL27A1, COMP, CORO6, CORT, COX6A2, COXFA4L3, CPA3, CPAMD8, CPLANE1, CPSF7, CRABP1, CREB3L3, CREB3L4, CREG2, CREM, CRHR2, CRISPLD2, CRTAM, CRYAB, CRYBB3, CRYBG3, CSNK1A1L, CSRP2, CST2, CST5, CST9, CT45A5, CTAG1A, CTAGE1, CTDSPL, CTRB2, CUEDC1, CX3CL1, CXCL10, CXCL14, CXCL2, CXCL3, CXCR6, CYLC2, CYP11B1, CYP1A2, CYP24A1, CYP26A1, CYP27A1, CYP27B1, CYP2B6, CYP3A5, CYP4F12, CYP4F2, CYP4F22, CYP4F3, CYP4F8, DAB1, DAPK1, DBF4B, DCST2, DDAH1, DDHD1, DDN, DENND5B, DEPDC1, DGKZ, DHH, DHX57, DIRAS1, DLG1, DLG3, DLGAP2, DMC1, DMPK, DMRT1, DMXL2, DNAH17, DNAH3, DNAH5, DNAJC2, DNAJC6, DND1, DNMBP, DNTTIP2, DOCK3, DOK5, DPF3, DPP4, DPYSL5, DRC5, DRC8, DRD2, DSC2, DST, DTHD1, DUOXA1, DUSP15, DUSP19, DUSP4, DUSP9, DVL1, DYDC2, DYNLRB2, DYNLT2, DYNLT5, DZIP1, E2F1, E2F5, E2F7, E2F8, EBF1, EDAR, EDARADD, EFHC2, EFNA2, EFNB3, EGFL7, EGFL8, EGR4, ELANE, ELOVL4, EMILIN3, EMX1, EN2, ENPP5, ENTPD2, EOMES, EPB42, EPHA1, EPHB1, EPN2, EPS8L1, EPS8L2, ERBB4, ERC2, ERCC6L, EREG, ERMN, ERN2, ESF1, ETAA1, ETV1, EVI5, EVX1, EXOC3L2, F10, F2R, F2RL1, FA2H, FAIM, FAM124A, FAM131C, FAM151A, FAM163A, FAM184B, FAM20A, FAM47C, FANCA, FANCC, FANCM, FASLG, FAT2, FBLL1, FBN2, FBN3, FBXO17, FBXO24, FBXO25, FCER1A, FCER2, FCN2, FCN3, FCRLA, FDXR, FGD1, FGF22, FGF3, FGF9, FGFR1, FGFR4, FHDC1, FIBIN, FKTN, FLNC, FLT1, FLVCR2, FMO1, FMR1, FOLR3, FOXB1, FOXD1, FOXD3, FOXE3, FOXK2, FOXL1, FOXM1, FOXQ1, FOXS1, FPR2, FRMD1, FSCN2, FSCN3, FTHL17, FTMT, FYRD1, FZD9, G0S2, GABBR1, GABRR3, GADD45GIP1, GALNT7, GALR2, GALR3, GAPT, GARIN1B, GARIN4, GATA1, GBA3, GBP6, GBX2, GCK, GCOM1, GCSH, GDF1, GEM, GEMIN7, GET3, GFER, GFRA4, GGA1, GGN, GGT6, GH2, GHRH, GHSR, GIP, GIPC3, GIPR, GJC1, GK2, GLIS2, GLTPD2, GML, GMPR, GNAZ, GNG13, GNG4, GNRH2, GOLGA6L9, GORASP1, GPD1, GPR107, GPR12, GPR141, GPR150, GPR153, GPR156, GPR157, GPR158, GPR171, GPR25, GPR27, GPR31, GPR32, GPR39, GPR62, GPR78, GPRIN2, GPSM1, GPT, GPX5, GRB7, GRIK5, GRIN2D, GSC2, GSG1L, GSTA2, GSTM2, GSX1, GUCY1B1, GYPB, H1-3, H1-4, H2AC12, H2AC14, H2AC15, H2AC4, H2AC7, H2BC13, H2BC3, H3-4, H3C2, H3C3, H4C1, H4C13, H4C2, H4C4, H4C6, H4C9, HAL, HAMP, HAUS6, HCN2, HCN4, HCRTR1, HDAC7, HEPH, HES1, HES7, HHAT, HHLA2, HIPK1, HIRA, HMCN1, HMGB3, HNF1A, HNRNPA1L2, HNRNPCL1, HOMER1, HOOK1, HOXA3, HOXB1, HOXC11, HOXC9, HOXD12, HOXD13, HOXD9, HPCA, HPGDS, HPN, HPS4, HR, HRC, HSD11B2, HSD17B1, HSF1, HSF4, HSPB9, HTATSF1, HTR1B, HTR2A, HUS1, ICAM1, ICAM5, ID1, IDI2, IDO2, IFI27L1, IFITM5, IGDCC3, IGF2BP2, IGLON5, IGSF9, IL11, IL13, IL17RE, IL18, IL20RB, IL27, IL36R, IL38, IL40, IL4I1, ILDR1, INA, INHBA, INHBC, IQCF5, IRGC, IRX5, ITIH1, ITLN1, JAKMIP1, JAM3, KAZALD1, KCNA2, KCNC3, KCNG3, KCNJ2, KCNK1, KCNK5, KCNK7, KCNQ5, KCTD21, KEL, KIF17, KIF23, KIF3A, KIF4A, KIF6, KIT, KLF14, KLF16, KLF7, KLHDC7B, KLHDC8B, KLHL15, KLHL25, KLK14, KLK3, KLK4, KLK9, KPTN, KRT1, KRT14, KRT15, KRT19, KRT32, KRT71, KRT8, KRT85, KRTAP11-1, KRTAP19-1, KRTAP4-1, KRTAP4-11, KRTAP5-8, KRTAP5-9, KRTAP6-3, LAMA4, LAMB3, LAMC1, LAMC3, LBX1, LCE1A, LCE1D, LCE1F, LCE2A, LCE2C, LCE2D, LCE3A, LCE3B, LCE3C, LCE3D, LCE3E, LCE5A, LCN15, LCN2, LCT, LEP, LGALS7, LGI3, LGR4, LHB, LHFPL5, LHX1, LILRA2, LILRA3, LILRA4, LILRB1, LIMK1, LIMS3, LINGO1, LIPI, LLGL1, LMO1, LMOD3, LMX1A, LOXL1, LOXL2, LPAR4, LPCAT2, LRIG3, LRRC15, LRRC18, LRRC32, LRRC37A3, LRRC39, LRRC4, LRRC59, LRRTM4, LTB4R2, LY6K, LYL1, LYNX1, LYPD2, MAB21L2, MACF1, MACROD1, MAFK, MAGI1, MANEAL, MANSC1, MAP3K10, MAP7D2, MAPK11, MAPK8IP1, MAPRE3, MARK4, MARS2, MASP2, MAST1, MAT1A, MATN1, MATN4, MC5R, MCAM, MDK, MED31, MEGF11, MEIS1, MESD, METTL8, MEX3D, MFN1, MFSD2A, MICAL3, MINK1, MIOX, MISO1, MKI67, MLC1, MLF1, MLXIPL, MMP17, MMRN1, MMRN2, MOGAT3, MOS, MPG, MPL, MPZL3, MS4A14, MS4A2, MS4A3, MS4A5, MS4A6A, MST1R, MSX1, MT1B, MT1H, MT1M, MT3, MTMR11, MTUS2, MUC2, MUC4, MXRA8, MYBL2, MYBPC2, MYCN, MYEF2, MYH13, MYH14, MYH4, MYL4, MYO6, MYOD1, MYRIP, N4BP3, NACA2, NBPF15, NCAPH, NDOR1, NDUFA5, NDUFB4, NDUFS6, NECAB2, NECAB3, NEU4, NEUROG1, NEUROG3, NFATC2, NFATC4, NFIX, NHERF2, NKD2, NKX1-2, NKX2-1, NKX2-3, NKX2-5, NKX2-8, NLRP8, NMU, NMUR2, NNMT, NOL3, NOXO1, NPAS1, NPAS3, NPBWR1, NPVF, NPY, NPY5R, NR0B2, NR4A1, NR4A3, NRL, NRN1, NRN1L, NRXN3, NSD2, NSUN7, NTN3, NUDT10, NUDT4, NUDT8, NUF2, NXF3, NYX, OAF, OAZ3, OCM2, ODAPH, ODR4, OLA1, OLFM1, OLFML1, OLIG2, OLR1, OMG, OMP, OOEP, OPN1MW, OPN4, OR10A2, OR10A5, OR10H1, OR10H2, OR10P1, OR1L3, OR2H1, OR2W3, OR3A3, OR4D2, OR4X2, OR5A1, OR5V1, OR6K2, OR6M1, OR6N1, OR7E24, OR8B8, OSBP2, OSCP1, OSR2, OTOF, OTOS, OTUD7A, OXT, P2RY12, P2RY13, PACC1, PACRG, PACRGL, PADI4, PAGE2B, PAIP1, PALM3, PAPLN, PAPSS2, PARD6G, PAX5, PBK, PBX1, PCDHB11, PCDHB13, PCDHB7, PCDHB8, PCDHGA12, PCDHGA2, PCDHGA7, PCDHGA8, PCDHGB6, PCDHGC5, PCGF2, PDAP1, PDE2A, PDE8B, PDGFRB, PDIA3, PDLIM1, PDLIM2, PDLIM4, PDZD4, PDZD7, PDZK1IP1, PER1, PEX12, PEX26, PF4, PF4V1, PGAM2, PGF, PGLYRP1, PGLYRP4, PGPEP1, PHF8, PHLDA2, PHLDA3, PHLDB3, PHOX2A, PHRF1, PHYHD1, PID1, PIERCE1, PIH1D2, PIK3AP1, PIKFYVE, PIPOX, PKD2L1, PKMYT1, PKP3, PLA2G1B, PLA2G4D, PLA2G5, PLAAT5, PLCXD2, PLEK2, PLEKHG4B, PLEKHG5, PLEKHG6, PLEKHM3, PLG, PLK2, PLK3, PLXND1, PNMA5, PNPLA5, POFUT4, POLI, POLK, POU3F3, POU4F1, PPIL4, PPP4R2, PPY, PRB4, PRELID2, PRG3, PRICKLE1, PRICKLE4, PRKACB, PRLH, PRM2, PRM3, PROCA1, PRODH, PROKR1, PROS1, PRPF40B, PRR16, PRR5L, PRSS16, PRSS2, PRSS38, PRSS8, PSG9, PSKH1, PSMC3IP, PSMF1, PSORS1C1, PSPH, PSPN, PSTPIP2, PTGER3, PTHLH, PTP4A2, PTPRO, PTX3, PYCR3, PYDC1, PYY, R3HDML, RAB39B, RAB3IL1, RAB6B, RABEP2, RAMP2, RASA4, RASGEF1A, RASGEF1B, RASL10B, RBM19, RBM47, RBPMS2, RC3H1, RCOR1, RCOR2, RECQL4, REEP2, RELT, RERG, RFT1, RGMA, RGPD5, RGPD6, RGS13, RGS9, RHAG, RHBDL2, RHCG, RHO, RHOBTB3, RHOH, RHOV, RIN2, RIPOR3, RIT2, RLIM, RNASE2, RNASE3, RNF139, RNF144A, RNF148, RNF151, RNF2, RNF208, RNF6, RORB, RPGRIP1, RPL10, RPL36A, RPP14, RPRD1B, RPS4Y1, RPS4Y2, RPTOR, RRAD, RRAGD, RRH, RRP1, RSPO3, RTBDN, RTN2, RTN4RL2, RUNDC3A, RUSC2, S100A1, S100A13, S100A7, S1PR5, SACK1E, SAG, SALL4, SAMD14, SANBR, SCARA3, SCARA5, SCARF2, SCD, SCGB1A1, SCGB1C1, SCGB3A2, SCML2, SCN8A, SCRT2, SCUBE1, SDCBP2, SDR16C5, SDS, SEC14L2, SEC16B, SEC31B, SELENBP1, SEMA3E, SEMA3G, SEMG1, SERHL2, SERPINA6, SERPINE2, SETD6, SF3B4, SFN, SH2D1B, SH3BGRL2, SHANK1, SIGLEC10, SIGLEC15, SIRT3, SIX2, SLAMF9, SLC10A1, SLC12A7, SLC15A2, SLC16A1, SLC16A11, SLC16A2, SLC16A8, SLC1A1, SLC22A10, SLC22A12, SLC22A16, SLC22A2, SLC23A1, SLC25A2, SLC25A27, SLC25A32, SLC25A33, SLC25A41, SLC26A11, SLC29A1, SLC2A12, SLC32A1, SLC34A3, SLC36A3, SLC38A11, SLC39A5, SLC3A1, SLC41A2, SLC44A4, SLC46A2, SLC49A3, SLC4A1, SLC4A3, SLC4A9, SLC5A12, SLC5A2, SLC5A5, SLC5A8, SLC6A12, SLC6A19, SLC6A5, SLC7A9, SLC9A5, SLCO4C1, SLIT1, SLIT2, SLIT3, SLURP1, SMC5, SMCR8, SMN1, SMR3A, SNAI1, SNAP91, SNAPC3, SNCAIP, SNCB, SNCG, SNRPE, SNX18, SNX9, SORT1, SOSTDC1, SOX1, SOX17, SOX18, SOX3, SP7, SPAG4, SPART, SPDEF, SPDYE3, SPINK7, SPPL2B, SPRED1, SPRR1A, SPRR2E, SPSB4, SPTA1, SRD5A3, SRGAP2, SSC5D, SSTR2, SSTR4, ST18, ST3GAL6, ST8SIA2, STAC3, STAP1, STARD4, STEAP4, STK33, STMN4, STON1, STON1-GTF2A1L, STX17, STX3, SUMO1, SUSD4, SYCP1, SYDE1, SYN1, SYNGR2, SYNGR3, SYNGR4, SYNPO, SYT2, SYTL4, TAAR5, TACR2, TAF5L, TAF7L, TAOK3, TAS2R31, TAS2R40, TAS2R60, TBL1Y, TBX2, TBX21, TBXT, TCAP, TCEAL6, TCERG1L, TCN1, TDRD1, TEAD2, TEAD3, TECTA, TEDC2, TEKT5, TENT5B, TEP1, TEX13B, TFAP2E, TFAP4, TFF1, TFF2, TGFB1, TGM2, TH, THBD, THBS4, THEM5, THNSL1, THSD1, THY1, TIAM2, TIE1, TIMM13, TIMM50, TLCD5, TLL1, TLR10, TLR7, TLR8, TLX2, TM4SF5, TM6SF2, TMCO2, TMED8, TMEFF2, TMEM102, TMEM114, TMEM120B, TMEM121, TMEM125, TMEM139, TMEM151A, TMEM169, TMEM17, TMEM171, TMEM190, TMEM201, TMEM38A, TMOD1, TMPRSS2, TMPRSS5, TMSB4Y, TNFRSF11A, TNFRSF13B, TNFRSF17, TNFSF11, TNFSF15, TNK1, TNKS2, TNNI1, TNR, TNS1, TNS3, TNXB, TOMM20L, TOX3, TP53AIP1, TPH1, TPO, TPRX1, TPSG1, TRAF4, TREML4, TRERF1, TREX2, TRIM49, TRIM58, TRIM66, TRIML1, TRPM5, TSHB, TSN, TSPAN10, TSPAN8, TSPAN9, TTC21B, TTC22, TUBA8, TUBB1, TXLNB, UBE2E2, UBE2NL, UBE2S, UCN2, UGT1A6, UGT2B10, UMOD, UNC13B, UNC5A, UNC5CL, USH1C, USH1G, USP20, USP26, USP29, USP31, USP49, USP51, USP6NL, UTF1, UTP20, UTS2R, VANGL1, VAPB, VASH2, VASN, VDAC2, VGLL3, VHLL, VLDLR, VNN1, VTI1A, VTN, VWA1, WASF3, WDR62, WDTC1, WFIKKN1, WNT5A, WNT6, WWTR1, XCL1, XRCC4, YKT6, ZAN, ZBBX, ZBED3, ZBTB1, ZBTB35, ZBTB37, ZBTB7A, ZC3H11A, ZC3H13, ZCCHC10, ZDBF2, ZDHHC11, ZDHHC4, ZIM2, ZNF100, ZNF117, ZNF121, ZNF205, ZNF253, ZNF257, ZNF267, ZNF268, ZNF35, ZNF358, ZNF365, ZNF385D, ZNF43, ZNF461, ZNF48, ZNF486, ZNF487, ZNF496, ZNF549, ZNF575, ZNF579, ZNF587, ZNF592, ZNF595, ZNF596, ZNF628, ZNF639, ZNF649, ZNF660, ZNF665, ZNF678, ZNF69, ZNF709, ZNF710, ZNF711, ZNF714, ZNF765, ZNF772, ZNF777, ZNF780B, ZNF808, ZNF843, ZNF85, ZNF92, ZNRF1, ZSCAN1, ZSCAN10, ZSCAN18, ZWILCH

Column: 12985_2021_1643_MOESM5_ESM.xlsx-HAM_TSP-Unnamed_3
Caption: ACs and ATLL (DEGs_AA) as well as ACs and HAM/TSP (DEGs_HA) considering adj.p.val < 0.0**5**  Additional file 5. The list of DEGs, common between DEGs and DiffCoEx_AA, and specific genes for ATLL
Genes (10): CCDC82, H2AC7, KANK1, KIF3A, KIRREL2, OTOS, RAB36, SLC43A1, SMN1, ZNF257
